Paper: PMC3650474
Source: Rummagene, which extracts columns of genes from supplementary tables. Genes are given as human symbols even where the study used another organism, and not in the table's order.

Column: fncel-07-00068.nxml--Cytokine_name
Caption: neuronal and synaptic plasticity and in promoting particular behavioral outcomes. As shown in Table **2**  Subset of growth factors that had been implicated in depressive illnesses: potential roles in behavioral processes and/or neuropsychiatric disordersBDNFNGFFGF-2VEGFEPO
Genes (6): IL18, IL6, IL2, IL4, MIF, IL10

Column: fncel-07-00068.nxml--Growth_factor_name
Genes (5): NGF, FGF2, EPO, BDNF, VEGFA
